Gene lists read by software from the paper's tables and supplementary files (Rummagene). Names were converted to human gene symbols, whatever the organism studied; row order is not kept.

Genes (13): ACTA1, AFG3L2, ALDH18A1, CLCN7, DEAF1, GHR, HTRA1, LMNA, POLG, POLR3B, SAMD9L, TTN, TWNK
Column: 41467_2025_Article_63234.nxml-Table_3-Gene

Genes (36): AARS1, ABCB11, ACTA1, ADCY5, AIFM1, APOE, ARX, BEST1, BRAF, CAV3, EXT2, FLNA, GNAS, HBA2, IMPG2, KRAS, LHCGR, LRP6, MECP2, MTOR, NPR2, POLR3B, PRNP, PRPF8, RECQL4, SCN4A, SDHD, SLC32A1, SMARCB1, SMCHD1, TP53, TP63, TRPV4, TSHR, TTN, TWNK
Column: 41467_2025_Article_63234.nxml-Table_4-Gene

Genes (1979): AAAS, AARS1, AARS2, AASS, ABAT, ABCA1, ABCA12, ABCA3, ABCA4, ABCB11, ABCB4, ABCB6, ABCB7, ABCC2, ABCC6, ABCC8, ABCC9, ABCD1, ABCG5, ABCG8, ABHD5, ABL1, ACACA, ACAD8, ACAD9, ACADM, ACADS, ACADSB, ACADVL, ACAN, ACAT1, ACO2, ACOX1, ACP4, ACP5, ACSF3, ACSL4, ACTA1, ACTA2, ACTB, ACTC1, ACTG1, ACTG2, ACTL6B, ACTL7A, ACTN1, ACTN2, ACTN4, ACVR1, ACVRL1, ADA, ADA2, ADAMTS13, ADAMTS17, ADAMTSL2, ADAR, ADARB1, ADCY5, ADGRG1, ADGRV1, ADK, ADNP, ADPRS, ADSL, AFG3L2, AGA, AGL, AGO1, AGO2, AGPAT2, AGPS, AGR2, AGRN, AGTPBP1, AGXT, AHCY, AHI1, AICDA, AIFM1, AIPL1, AIRE, AK1, AK2, AKR1C2, AKR1D1, AKT3, ALAS2, ALDH18A1, ALDH1A2, ALDH1A3, ALDH3A2, ALDH5A1, ALDH6A1, ALDH7A1, ALDOA, ALDOB, ALG1, ALG11, ALG12, ALG13, ALG2, ALG3, ALG6, ALG8, ALK, ALOX12B, ALOXE3, ALPL, ALS2, ALX3, ALX4, AMHR2, AMN, AMPD2, AMT, ANG, ANK1, ANKH, ANKRD11, ANKRD17, ANO10, ANO3, ANO5, ANOS1, ANTXR2, AP1B1, AP3B1, AP4M1, APC, APOA1, APOB, APOE, APP, APRT, AQP2, AQP5, AR, ARF1, ARG1, ARHGEF9, ARID1A, ARID1B, ARL13B, ARL6, ARMC12, ARMC5, ARMC9, ARSB, ARSG, ARSL, ARX, ASAH1, ASCC3, ASL, ASNS, ASPA, ASS1, ATF6, ATG7, ATL1, ATM, ATOH7, ATP13A2, ATP1A1, ATP1A2, ATP1A3, ATP2A1, ATP2A2, ATP2B1, ATP2C1, ATP5F1A, ATP5MC3, ATP6AP1, ATP6V0A1, ATP6V0A4, ATP6V0C, ATP6V1A, ATP6V1B1, ATP6V1B2, ATP7A, ATP7B, ATP8A2, ATP8B1, ATRX, AUH, AVIL, AVP, AVPR2, B3GALT6, B3GAT3, B4GALNT1, B4GALT7, B9D2, BAAT, BAG3, BAP1, BARD1, BBS1, BBS10, BBS12, BBS2, BBS4, BBS5, BBS7, BBS9, BCHE, BCKDHA, BCKDHB, BCL11A, BCS1L, BEST1, BHLHA9, BICD2, BIN1, BLK, BLM, BLTP1, BMP1, BMP15, BMP4, BMPR1A, BMPR1B, BMPR2, BPNT2, BPTF, BRAF, BRAT1, BRCA1, BRCA2, BRF1, BRIP1, BRPF1, BRWD3, BSND, BTK, C1QBP, C2CD3, C3, CACNA1A, CACNA1C, CACNA1E, CACNA1F, CACNA1G, CACNA1S, CACNA2D2, CAD, CALM1, CALM2, CALM3, CAMK2A, CAMK2B, CAMTA1, CANT1, CAPN1, CAPN15, CAPN3, CAPN5, CARD11, CARD14, CARMIL2, CARS1, CASK, CASQ2, CASR, CAV3, CBL, CBS, CC2D2A, CCBE1, CCIN, CCM2, CCN6, CCR2, CD36, CD40LG, CDAN1, CDC20, CDC42, CDC42BPB, CDC45, CDH1, CDH11, CDH2, CDH23, CDH3, CDIN1, CDK13, CDK19, CDK8, CDKL5, CDKN2A, CEACAM16, CEBPA, CELA2A, CEP120, CERKL, CFAP410, CFAP43, CFAP61, CFAP74, CFH, CFI, CFTR, CHAT, CHD1, CHD2, CHD3, CHD4, CHD5, CHD7, CHD8, CHEK1, CHEK2, CHKA, CHMP4B, CHN1, CHRNA1, CHRNB1, CHRND, CHRNE, CHRNG, CHST14, CHST3, CHST6, CIB2, CIT, CLCN1, CLCN3, CLCN4, CLCN5, CLCN7, CLCNKB, CLDN14, CLDN16, CLDN19, CLN3, CLN5, CLN6, CLN8, CLPB, CLPP, CLRN1, CNGA1, CNGA3, CNGB1, CNGB3, CNNM2, CNNM4, CNOT3, CNTNAP1, COA7, COCH, COL10A1, COL1A1, COL1A2, COL2A1, COL3A1, COL4A1, COL4A3, COL4A4, COL4A5, COL5A1, COL6A2, COLGALT1, COMP, COPA, COQ2, COQ4, COQ6, COQ7, COQ8A, COQ8B, COX10, CP, CPAP, CPLANE1, CPOX, CPS1, CPT1A, CPT2, CRADD, CRB1, CRB2, CREBBP, CRLF1, CRLS1, CRPPA, CRX, CRYAA, CRYBA4, CRYBB1, CRYBB2, CRYBB3, CRYGC, CRYGD, CRYGS, CSF1R, CSF3R, CSNK2A1, CSNK2B, CTC1, CTCF, CTLA4, CTNNA1, CTNNB1, CTNS, CTSA, CTSC, CTSD, CTSF, CTSK, CUL3, CUL7, CWF19L1, CYB5R3, CYBA, CYBB, CYCS, CYFIP2, CYP11A1, CYP11B1, CYP11B2, CYP17A1, CYP19A1, CYP1B1, CYP21A2, CYP24A1, CYP27A1, CYP27B1, CYP2U1, CYP4F22, CYP4V2, CYP7B1, D2HGDH, DAAM2, DARS1, DARS2, DAW1, DBT, DCC, DCLRE1C, DCT, DCTN1, DCX, DDB1, DDB2, DDC, DDR2, DDX3X, DDX41, DDX6, DEAF1, DEGS1, DES, DGAT1, DGKE, DGUOK, DHCR24, DHCR7, DHDDS, DHH, DHODH, DHX16, DHX30, DHX37, DICER1, DKC1, DLD, DLG4, DLL1, DLL3, DLL4, DNA2, DNAAF11, DNAH11, DNAH2, DNAH5, DNAH7, DNAI1, DNAJB4, DNAJB6, DNAJC30, DNASE2, DNM1, DNM1L, DNM2, DNMT1, DNMT3A, DNMT3B, DOCK11, DOHH, DOK7, DOLK, DONSON, DPAGT1, DPF2, DPH1, DPM1, DPM2, DPYD, DPYS, DRAM2, DSG2, DSG4, DSP, DTNA, DTYMK, DUOX2, DYNC1H1, DYNC2H1, DYNC2I2, DYRK1A, DYSF, EARS2, EBF3, EBP, ECEL1, ECHS1, EDA, EDAR, EDARADD, EDN3, EDNRB, EED, EEF1A2, EFEMP2, EFL1, EFNB1, EFTUD2, EGFR, EGLN1, EGR2, EHMT1, EIF2AK2, EIF2AK3, EIF2AK4, EIF2B2, EIF2B4, EIF2B5, EIF2S3, EIF4A2, EIF5A, ELAC2, ELANE, ELOVL4, ELP2, ENG, ENPP1, EOGT, EP300, EPB42, EPHA2, EPHB4, EPRS1, ERBB3, ERCC2, ERCC4, ERCC5, ERCC6, ERCC8, ERF, ESCO2, ESRRB, ETFA, ETFB, ETFDH, ETHE1, ETV6, EVC2, EXOSC3, EXOSC5, EXOSC9, EXT1, EXT2, EYA1, EYS, EZH2, F10, F11, F13A1, F2, F5, F7, F8, F9, FA2H, FAH, FAM111A, FAM20C, FANCA, FANCC, FANCD2, FANCE, FANCG, FANCI, FARS2, FARSA, FARSB, FAS, FBN1, FBN2, FBP1, FBXL4, FBXO11, FBXW11, FBXW7, FECH, FGB, FGD1, FGF10, FGF12, FGF3, FGF8, FGF9, FGFR1, FGFR2, FGFR3, FGG, FH, FHL1, FKBP10, FKRP, FKTN, FLCN, FLI1, FLII, FLNA, FLNB, FLNC, FLT3, FLT4, FLVCR1, FLVCR2, FMO3, FN1, FOLR1, FOXC1, FOXC2, FOXE1, FOXE3, FOXF1, FOXG1, FOXI3, FOXL2, FOXP1, FOXP3, FOXRED1, FRMD7, FSHR, FUCA1, FXN, FZD4, FZD6, FZR1, G6PC1, G6PC3, G6PD, GAA, GABBR1, GABBR2, GABRA1, GABRA2, GABRA3, GABRB1, GABRB2, GABRB3, GABRG2, GALC, GALE, GALK1, GALNS, GALNT2, GALNT3, GALT, GAMT, GAN, GANAB, GARS1, GATA1, GATA2, GATA3, GATA4, GATA5, GATA6, GATAD2B, GATM, GBA1, GBA2, GBE1, GCDH, GCH1, GCK, GCM2, GCNT2, GDAP1, GDF2, GDF5, GEMIN5, GFAP, GFI1B, GFM1, GFPT1, GGCX, GGPS1, GH1, GHR, GHRHR, GIMAP5, GIPC3, GJA1, GJA3, GJA5, GJA8, GJB1, GJB2, GJB3, GJB4, GJB6, GJC2, GK, GLA, GLB1, GLDC, GLDN, GLE1, GLI3, GLRA1, GLRA2, GLRX5, GLUD1, GLUL, GM2A, GMPPA, GMPPB, GNA11, GNAI1, GNAI3, GNAO1, GNAQ, GNAS, GNAT2, GNB1, GNB2, GNB4, GNB5, GNE, GNPTAB, GNRHR, GOT2, GP1BA, GP1BB, GP9, GPAA1, GPD1, GPHN, GPI, GPIHBP1, GPR143, GPT2, GREB1L, GRHPR, GRIA1, GRIA2, GRIA3, GRIA4, GRID2, GRIN1, GRIN2A, GRIN2B, GRIN2D, GRK1, GRM7, GRXCR1, GSS, GTPBP3, GUCA1A, GUCY2C, GUCY2D, GUSB, GYS2, H3-3B, H4C16, HAAO, HADH, HADHA, HADHB, HARS1, HARS2, HBA2, HBB, HBG2, HCFC1, HCN1, HCN4, HDAC8, HEATR3, HECW2, HEPACAM, HES7, HESX1, HEXA, HEXB, HFE, HFM1, HGD, HIBCH, HINT1, HJV, HK1, HKDC1, HLCS, HMBS, HMGCL, HMGCR, HMGCS2, HNF1A, HNF1B, HNF4A, HNRNPK, HNRNPU, HOGA1, HPDL, HPGD, HPRT1, HPS5, HRAS, HS2ST1, HSD11B2, HSD17B10, HSD17B3, HSD17B4, HSD3B2, HSF4, HSPB1, HSPD1, HTRA1, HUWE1, IARS1, IARS2, IBA57, IDH3A, IDS, IDUA, IFIH1, IFNGR1, IFT122, IFT140, IFT172, IFT52, IFT80, IGF1R, IGHMBP2, IHH, IKBKG, IKZF1, IKZF5, IL10RA, IL11RA, IL12RB1, IL2RG, IL7R, IMPG2, INF2, INPP5E, INPP5K, INPPL1, INSR, INTS11, IPO8, IQSEC2, IRF2BPL, IRF6, IRX5, ITGA2B, ITGA3, ITGB2, ITGB3, ITGB4, ITGB6, ITPR1, IVD, IYD, JAG1, JAK1, JAK3, JAM3, JUP, KANSL1, KARS1, KAT5, KAT6A, KAT8, KATNB1, KCNA1, KCNA2, KCNB1, KCNC1, KCNC2, KCNC3, KCND3, KCNH1, KCNH2, KCNH5, KCNJ1, KCNJ10, KCNJ11, KCNJ13, KCNJ16, KCNJ2, KCNJ5, KCNK3, KCNK9, KCNMA1, KCNN3, KCNQ1, KCNQ2, KCNQ3, KCNQ4, KCNQ5, KCNT1, KCNT2, KCNV2, KCTD1, KCTD7, KDELR2, KDM1A, KDM3B, KDM5C, KDM6A, KDM6B, KERA, KIF11, KIF1A, KIF1C, KIF21A, KIF22, KIF2A, KIF4A, KIF5A, KIT, KLF1, KLHL3, KLHL40, KLHL7, KMT2A, KMT2B, KMT2D, KMT5B, KPNA3, KRAS, KRIT1, KRT1, KRT10, KRT12, KRT14, KRT16, KRT17, KRT2, KRT5, KRT6A, KRT86, KRT9, KYNU, L1CAM, L2HGDH, LAMA2, LAMB2, LARS1, LARS2, LAS1L, LBR, LCA5, LCAT, LCK, LCT, LDHD, LDLR, LEP, LFNG, LGI1, LGI4, LHCGR, LHFPL5, LHX3, LIAS, LIG3, LIG4, LIM2, LIPA, LIPH, LIPT1, LITAF, LMBRD2, LMNA, LMNB1, LMOD3, LMX1A, LMX1B, LONP1, LOX, LOXHD1, LPAR6, LPL, LRAT, LRP4, LRP5, LRP6, LRPPRC, LRRK2, LRSAM1, LSS, LYST, LZTR1, MAB21L2, MAF, MAK, MAN1B1, MAN2B1, MANBA, MAOA, MAP2K1, MAP2K2, MAP3K1, MAP3K7, MAPK1, MAPK8IP3, MAPRE2, MAPT, MARS1, MAT1A, MATN3, MBTPS1, MBTPS2, MC2R, MC4R, MCCC1, MCCC2, MCFD2, MCM3AP, MCOLN1, MCPH1, MDH2, MECOM, MECP2, MECR, MED12, MED13L, MED23, MED25, MED27, MEF2C, MEFV, MEGF10, MEIS2, MEN1, MERTK, MET, MFN2, MFRP, MFSD2A, MFSD8, MGAT2, MID1, MIP, MIPEP, MITF, MKKS, MKRN3, MKS1, MLC1, MLH1, MLYCD, MMAA, MMAB, MMACHC, MME, MMP13, MMP20, MMP21, MMUT, MNX1, MOCS1, MOGS, MORC2, MOS, MPC1, MPDU1, MPI, MPL, MPO, MPV17, MPZ, MRAS, MRE11, MSH2, MSH6, MSMO1, MSR1, MSTO1, MT-ATP6, MT-ND1, MT-ND3, MT-ND5, MT-ND6, MTFMT, MTHFD1, MTHFR, MTM1, MTO1, MTOR, MTR, MTRR, MTTP, MUSK, MUTYH, MVK, MYBPC1, MYBPC3, MYCN, MYH11, MYH14, MYH2, MYH3, MYH7, MYH9, MYL11, MYL2, MYL3, MYMK, MYO15A, MYO5B, MYO6, MYO7A, MYOC, MYRF, MYT1L, NAA10, NAA15, NAA60, NADSYN1, NAE1, NAGLU, NAGS, NALCN, NANS, NARS1, NARS2, NAXE, NBAS, NBEAL2, NBN, NCDN, NCF2, NCKAP1L, NDP, NDST1, NDUFAF3, NDUFAF5, NDUFAF6, NDUFB8, NDUFS1, NDUFS3, NDUFS7, NDUFS8, NDUFV1, NECTIN4, NEDD4L, NEFL, NEK1, NEK10, NEU1, NEUROG3, NF1, NF2, NFE2L2, NFIB, NFIX, NFKB1, NFU1, NGLY1, NHLRC1, NHLRC2, NIPA1, NIPAL4, NIPBL, NKAP, NKX2-1, NKX2-5, NKX6-2, NLRC4, NLRP1, NLRP5, NLRP7, NMNAT1, NNT, NOD2, NOG, NOTCH1, NOTCH2, NOTCH3, NPC1, NPC2, NPHP3, NPHP4, NPHS1, NPHS2, NPR2, NPTX1, NR0B1, NR2E3, NR2F1, NR3C1, NR3C2, NR4A2, NR5A1, NRAS, NRCAM, NSD1, NSD2, NSDHL, NSUN2, NTNG2, NTRK1, NTRK2, NUBPL, NUP107, NUP93, NUS1, NYX, OAT, OCA2, OCRL, OFD1, OGDH, OGDHL, OGT, OPA1, OPA3, OPHN1, OPLAH, OPN1MW, OPTN, ORAI1, ORC1, ORC6, OSGEP, OSMR, OTC, OTOA, OTOF, OTUD5, OTUD6B, OTULIN, OTX2, OXCT1, P2RY12, PADI3, PADI6, PAFAH1B1, PAH, PAK1, PAK3, PANK2, PARK7, PARN, PAX2, PAX3, PAX5, PAX6, PAX8, PAX9, PBX1, PC, PCCA, PCCB, PCDH15, PCDH19, PCSK1, PCSK9, PCYT1A, PCYT2, PDE4D, PDE6A, PDE6B, PDE6C, PDGFRA, PDGFRB, PDHA1, PDHB, PDSS1, PDX1, PDXK, PDZD7, PEPD, PEX1, PEX10, PEX16, PEX26, PEX5, PEX6, PEX7, PFKM, PFN1, PGAP2, PGAP3, PGK1, PGM1, PGM3, PHACTR1, PHEX, PHF6, PHGDH, PHIP, PHKA2, PHKG2, PHYH, PI4KA, PIBF1, PIEZO1, PIEZO2, PIGA, PIGB, PIGC, PIGK, PIGN, PIGO, PIGS, PIGT, PIGV, PIGW, PIK3CA, PIK3CD, PIK3R1, PIK3R2, PINK1, PITX2, PKD1, PKD2, PKHD1, PKHD1L1, PKLR, PKP2, PLA2G4A, PLA2G6, PLAA, PLCB4, PLCE1, PLCG2, PLCZ1, PLD1, PLG, PLOD1, PLP1, PLPBP, PLS1, PLS3, PLXNA1, PMM2, PMP2, PMP22, PMPCA, PMPCB, PMS2, PNKP, PNLDC1, PNP, PNPLA1, PNPLA2, PNPLA6, PNPO, PNPT1, POC1A, POGLUT1, POGZ, POLD1, POLG, POLGARF, POLR1C, POLR1D, POLR3A, POLR3B, POLRMT, POMGNT1, POMGNT2, POMT1, POMT2, POP1, POPDC3, POR, PORCN, POT1, POU1F1, POU3F3, POU4F3, PPA2, PPARG, PPIL1, PPOX, PPP1CB, PPP2CA, PPP2R1A, PPP2R3C, PPP2R5D, PPP3CA, PPT1, PQBP1, PRDM12, PRDX3, PRF1, PRKACB, PRKAG2, PRKAR1A, PRKCG, PRKDC, PRKN, PRMT7, PRNP, PROC, PROKR2, PROM1, PROP1, PRORP, PROS1, PRPF3, PRPF31, PRPF8, PRPH2, PRPS1, PRRT2, PRRX1, PRSS1, PRSS56, PRUNE1, PSAP, PSAT1, PSEN1, PSEN2, PSMB8, PTCH1, PTDSS1, PTEN, PTH1R, PTHLH, PTPN11, PTPN23, PTRHD1, PTS, PUF60, PURA, PYCR1, PYCR2, PYGL, PYGM, PYROXD1, QARS1, QDPR, QRICH1, RAB11B, RAB27A, RAB34, RAB7A, RAC1, RAC2, RAC3, RACGAP1, RAD21, RAD50, RAD51, RAD51C, RAF1, RAG1, RAG2, RALA, RAP1B, RAPSN, RARB, RARS1, RARS2, RASGRP2, RB1, RBM10, RBPJ, RCBTB1, RDH12, RDH5, RECQL4, REEP1, RET, RFT1, RFX6, RHAG, RHO, RHOA, RHOBTB2, RIGI, RIPK4, RIT1, RLBP1, RLIM, RMND1, RNASEH2A, RNASEH2B, RNASEH2C, RNF216, RNPC3, ROBO3, ROR2, RORA, RORB, RP2, RPE65, RPGR, RPGRIP1, RPGRIP1L, RPIA, RPL10, RPL13, RPL15, RPL3L, RPS19, RPS6KA3, RPSA, RRAGD, RRM2B, RS1, RSPO4, RTEL1, RTN4IP1, RTTN, RUNX1, RUNX2, RYR1, RYR2, SACS, SAMD9, SAMD9L, SAMHD1, SAR1B, SATB1, SATB2, SBDS, SBF1, SBF2, SC5D, SCARF2, SCN1A, SCN1B, SCN2A, SCN3A, SCN4A, SCN4B, SCN5A, SCN8A, SCN9A, SCNN1B, SCO2, SCUBE3, SCYL1, SDHA, SDHAF1, SDHB, SDHC, SDHD, SDR9C7, SEC23B, SEC24D, SELENON, SEPSECS, SERAC1, SERPINA1, SERPINC1, SERPING1, SERPINI1, SETD1B, SETD5, SETX, SF3B1, SFTPA1, SFTPA2, SFTPC, SGCA, SGCB, SGCE, SGCG, SGPL1, SGSH, SH2D1A, SH3TC2, SHH, SHMT2, SHOX, SI, SIAH1, SIGMAR1, SIX1, SIX3, SKI, SKIC2, SLC10A7, SLC11A2, SLC12A1, SLC12A3, SLC12A5, SLC12A6, SLC13A3, SLC13A5, SLC16A2, SLC17A5, SLC18A2, SLC19A2, SLC19A3, SLC1A2, SLC1A4, SLC20A2, SLC22A12, SLC22A5, SLC25A1, SLC25A11, SLC25A12, SLC25A13, SLC25A15, SLC25A19, SLC25A20, SLC25A22, SLC25A26, SLC25A38, SLC25A4, SLC25A46, SLC26A2, SLC26A3, SLC26A4, SLC26A8, SLC27A4, SLC29A3, SLC2A1, SLC2A10, SLC2A2, SLC2A9, SLC32A1, SLC34A1, SLC34A3, SLC35A1, SLC35A2, SLC35C1, SLC38A8, SLC39A14, SLC39A4, SLC39A7, SLC39A8, SLC3A1, SLC40A1, SLC45A2, SLC46A1, SLC4A1, SLC4A10, SLC4A11, SLC4A4, SLC52A2, SLC52A3, SLC5A1, SLC5A2, SLC5A5, SLC5A7, SLC6A1, SLC6A19, SLC6A3, SLC6A5, SLC6A8, SLC7A7, SLC7A9, SLC9A3, SLC9A6, SLCO2A1, SLFN14, SLITRK2, SLURP1, SMAD2, SMAD3, SMAD4, SMARCA2, SMARCA4, SMARCAL1, SMARCB1, SMARCC2, SMARCD1, SMARCE1, SMC1A, SMC3, SMCHD1, SMN2, SMO, SMOC1, SMPD1, SMPX, SMS, SNAP25, SNAPC4, SNCA, SNF8, SNRNP200, SOD1, SORD, SOS1, SOS2, SOX10, SOX11, SOX2, SOX4, SOX5, SOX9, SPAST, SPECC1L, SPG11, SPG7, SPI1, SPINT2, SPOP, SPR, SPTA1, SPTAN1, SPTB, SPTBN1, SPTBN2, SPTLC1, SPTLC2, SRD5A2, SRP54, SRSF1, SRY, SSBP1, ST3GAL3, ST3GAL5, STAG1, STAG2, STAMBP, STAR, STAT1, STAT3, STAT5B, STAT6, STIM1, STING1, STK11, STRA6, STRC, STT3A, STUB1, STX1B, STXBP1, STXBP2, SUCLA2, SUCLG1, SULT2B1, SUMF1, SUN5, SUOX, SUPT16H, SURF1, SUZ12, SYK, SYN1, SYNGAP1, SYNJ1, SYT1, SYT2, TACR3, TACSTD2, TAF2, TAFAZZIN, TALDO1, TAMM41, TAOK1, TARS2, TAT, TBC1D24, TBC1D8B, TBCD, TBCK, TBK1, TBL1XR1, TBR1, TBX1, TBX19, TBX22, TBX4, TBX5, TBXAS1, TCF12, TCF4, TCIRG1, TCOF1, TECTA, TEK, TERT, TET3, TF, TFAP2B, TFE3, TFR2, TG, TGDS, TGFB1, TGFB2, TGFB3, TGFBI, TGFBR1, TGFBR2, TGM1, TGM5, TH, THAP1, THOC2, THOC6, THPO, THRA, THRB, TIMM50, TIMP3, TJP2, TK2, TLK2, TMC1, TMEM138, TMEM151A, TMEM216, TMEM218, TMEM231, TMEM63A, TMEM67, TMPRSS3, TMX2, TNFRSF11A, TNFRSF13B, TNFRSF1A, TNNC1, TNNI3, TNNT2, TNPO2, TNR, TOE1, TOP2B, TOP3A, TP53, TP53RK, TP63, TPI1, TPK1, TPM1, TPM2, TPM3, TPO, TPP1, TRAF7, TRAPPC11, TREX1, TRIM32, TRIM37, TRIO, TRIP12, TRIP13, TRIT1, TRMU, TRNT1, TRPC6, TRPM1, TRPM6, TRPS1, TRPV3, TRPV4, TRPV6, TRRAP, TSC1, TSC2, TSEN2, TSFM, TSHR, TSPAN12, TSPEAR, TTC21B, TTI1, TTI2, TTN, TTR, TUBA1A, TUBA4A, TUBB, TUBB1, TUBB2A, TUBB2B, TUBB3, TUBB4A, TUBB8, TUBG1, TULP1, TWIST1, TWNK, TYK2, TYMP, TYR, TYRP1, UBA2, UBA5, UBE3A, UBIAD1, UBR1, UFSP2, UGDH, UGT1A1, UMOD, UNC13D, UNC45A, UNC45B, UQCC2, UQCRC1, UQCRC2, UROD, UROS, USB1, USH1C, USH2A, USP53, USP9X, VAC14, VAMP2, VARS1, VARS2, VCP, VDR, VHL, VKORC1, VLDLR, VMA12, VPS41, VPS4A, VRK1, VWF, WARS1, WARS2, WAS, WASHC4, WASHC5, WDR1, WDR19, WDR26, WDR35, WDR45, WDR62, WDR73, WDR81, WFS1, WNT1, WNT10A, WNT10B, WNT5A, WNT7A, WRN, WWOX, XIAP, XPA, XPR1, XRCC4, YARS1, YARS2, YWHAG, YY1, ZBTB11, ZBTB18, ZBTB20, ZBTB7A, ZC4H2, ZDHHC9, ZEB2, ZFX, ZIC2, ZIC3, ZMPSTE24, ZMYND10, ZMYND11, ZNF335
Column: 41467_2025_63234_MOESM3_ESM.xlsx-SupplementaryData1-gene

Genes (1846): AAAS, AARS1, AARS2, AASS, ABAT, ABCA12, ABCA3, ABCA4, ABCB11, ABCB4, ABCB6, ABCB7, ABCC2, ABCC6, ABCC8, ABCC9, ABCD1, ABCG5, ABCG8, ABHD5, ABL1, ACACA, ACAD8, ACAD9, ACADM, ACADS, ACADSB, ACADVL, ACAN, ACAT1, ACP4, ACP5, ACSF3, ACTA1, ACTA2, ACTB, ACTC1, ACTG1, ACTG2, ACTL6B, ACTL7A, ACTN1, ACTN2, ACTN4, ACVR1, ACVRL1, ADA, ADA2, ADAMTS13, ADAMTS17, ADAMTSL2, ADAR, ADARB1, ADCY5, ADGRG1, ADK, ADNP, ADPRS, ADSL, AFG3L2, AGA, AGL, AGO1, AGO2, AGPAT2, AGPS, AGR2, AGRN, AGTPBP1, AGXT, AHCY, AHI1, AICDA, AIFM1, AIPL1, AIRE, AK1, AK2, AKR1C2, AKR1D1, AKT3, ALAS2, ALDH18A1, ALDH1A2, ALDH1A3, ALDH3A2, ALDH5A1, ALDH6A1, ALDH7A1, ALDOA, ALDOB, ALG1, ALG11, ALG12, ALG13, ALG2, ALG3, ALG6, ALOX12B, ALOXE3, ALPL, ALS2, ALX3, ALX4, AMHR2, AMN, AMPD2, AMT, ANK1, ANKH, ANKRD11, ANKRD17, ANO10, ANO3, ANO5, ANOS1, ANTXR2, AP1B1, AP3B1, AP4M1, APC, APOA1, APOB, APP, APRT, AQP2, AQP5, AR, ARF1, ARG1, ARHGEF9, ARID1A, ARID1B, ARL13B, ARL6, ARMC12, ARMC5, ARMC9, ARSB, ARSG, ARSL, ARX, ASAH1, ASCC3, ASL, ASNS, ASPA, ASS1, ATF6, ATG7, ATL1, ATM, ATOH7, ATP13A2, ATP1A1, ATP1A2, ATP1A3, ATP2A1, ATP2A2, ATP2B1, ATP2C1, ATP5F1A, ATP5MC3, ATP6AP1, ATP6V0A1, ATP6V0A4, ATP6V0C, ATP6V1A, ATP6V1B1, ATP6V1B2, ATP7A, ATP7B, ATP8A2, ATP8B1, ATRX, AUH, AVIL, AVP, AVPR2, B3GALT6, B3GAT3, B4GALNT1, B4GALT7, B9D2, BAAT, BAG3, BAP1, BARD1, BBS1, BBS10, BBS12, BBS2, BBS4, BBS5, BBS7, BBS9, BCHE, BCKDHA, BCKDHB, BCL11A, BCS1L, BEST1, BHLHA9, BICD2, BIN1, BLM, BLTP1, BMP1, BMP15, BMPR1A, BMPR1B, BMPR2, BPNT2, BPTF, BRAF, BRAT1, BRCA1, BRCA2, BRF1, BRIP1, BRPF1, BRWD3, BSND, BTK, C1QBP, C2CD3, C3, CACNA1A, CACNA1C, CACNA1E, CACNA1F, CACNA1G, CACNA1S, CACNA2D2, CAD, CALM1, CALM2, CALM3, CAMK2A, CAMK2B, CAMTA1, CANT1, CAPN1, CAPN15, CAPN3, CAPN5, CARD11, CARD14, CARMIL2, CARS1, CASK, CASQ2, CASR, CAV3, CBL, CBS, CC2D2A, CCBE1, CCM2, CCN6, CCR2, CD36, CD40LG, CDAN1, CDC20, CDC42, CDC42BPB, CDC45, CDH1, CDH11, CDH2, CDH23, CDH3, CDIN1, CDK13, CDK19, CDK8, CDKN2A, CEACAM16, CEBPA, CELA2A, CEP120, CERKL, CFAP410, CFAP61, CFAP74, CFH, CFI, CFTR, CHAT, CHD1, CHD2, CHD3, CHD4, CHD5, CHD7, CHD8, CHEK1, CHEK2, CHKA, CHMP4B, CHN1, CHRNA1, CHRNB1, CHRND, CHRNE, CHRNG, CHST14, CHST3, CHST6, CIB2, CIT, CLCN1, CLCN3, CLCN5, CLCN7, CLCNKB, CLDN14, CLDN16, CLDN19, CLN3, CLN5, CLN6, CLN8, CLPP, CLRN1, CNGA1, CNGA3, CNGB1, CNGB3, CNNM2, CNNM4, CNOT3, CNTNAP1, COA7, COCH, COL10A1, COL1A1, COL2A1, COL3A1, COL4A1, COL4A3, COL5A1, COLGALT1, COMP, COPA, COQ4, COQ6, COQ7, COQ8A, COQ8B, COX10, CP, CPAP, CPLANE1, CPOX, CPS1, CPT1A, CPT2, CRADD, CRB1, CRB2, CREBBP, CRLF1, CRLS1, CRPPA, CRX, CRYAA, CRYBA4, CRYBB1, CRYBB2, CRYBB3, CRYGC, CRYGD, CRYGS, CSF1R, CSNK2A1, CSNK2B, CTC1, CTCF, CTLA4, CTNNA1, CTNNB1, CTNS, CTSA, CTSC, CTSD, CTSF, CTSK, CUL3, CUL7, CWF19L1, CYB5R3, CYBA, CYBB, CYCS, CYFIP2, CYP11B1, CYP11B2, CYP17A1, CYP1B1, CYP21A2, CYP24A1, CYP27A1, CYP27B1, CYP2U1, CYP4F22, CYP4V2, CYP7B1, D2HGDH, DAAM2, DARS1, DARS2, DAW1, DBT, DCC, DCLRE1C, DCT, DCTN1, DCX, DDB1, DDB2, DDC, DDX3X, DDX41, DDX6, DEAF1, DEGS1, DES, DGAT1, DGKE, DGUOK, DHCR24, DHCR7, DHDDS, DHH, DHODH, DHX16, DHX30, DHX37, DKC1, DLD, DLG4, DLL1, DLL3, DLL4, DNA2, DNAAF11, DNAH11, DNAH2, DNAH5, DNAH7, DNAI1, DNAJB4, DNAJB6, DNAJC30, DNASE2, DNM1, DNM1L, DNM2, DNMT1, DNMT3A, DNMT3B, DOCK11, DOHH, DOK7, DOLK, DONSON, DPAGT1, DPF2, DPH1, DPM1, DPM2, DPYD, DPYS, DRAM2, DSG2, DSG4, DSP, DTNA, DTYMK, DUOX2, DYNC1H1, DYNC2H1, DYNC2I2, DYRK1A, DYSF, EARS2, EBF3, EBP, ECEL1, ECHS1, EDA, EDAR, EDARADD, EDN3, EDNRB, EED, EEF1A2, EFEMP2, EFL1, EFTUD2, EGLN1, EGR2, EHMT1, EIF2AK2, EIF2AK3, EIF2AK4, EIF2B2, EIF2B4, EIF2B5, EIF2S3, EIF4A2, EIF5A, ELAC2, ELANE, ELOVL4, ELP2, ENG, ENPP1, EOGT, EP300, EPHA2, EPHB4, EPRS1, ERCC2, ERCC4, ERCC5, ERCC6, ERCC8, ERF, ESCO2, ESRRB, ETFA, ETFB, ETFDH, ETHE1, ETV6, EXOSC3, EXOSC5, EXOSC9, EXT1, EXT2, EYA1, EYS, EZH2, F10, F11, F5, F7, F8, F9, FA2H, FAH, FAM111A, FAM20C, FANCA, FANCC, FANCD2, FANCE, FANCI, FARS2, FARSA, FARSB, FAS, FBN1, FBN2, FBP1, FBXL4, FBXO11, FBXW11, FBXW7, FECH, FGB, FGD1, FGF10, FGF12, FGF3, FGF8, FGF9, FGFR1, FGFR2, FGFR3, FGG, FH, FHL1, FKBP10, FKRP, FKTN, FLI1, FLII, FLNA, FLNB, FLNC, FLT4, FLVCR1, FLVCR2, FMO3, FN1, FOLR1, FOXC1, FOXC2, FOXF1, FOXG1, FOXI3, FOXL2, FOXP1, FOXP3, FOXRED1, FRMD7, FSHR, FUCA1, FXN, FZD4, FZD6, FZR1, G6PC1, G6PC3, GAA, GABBR2, GABRA1, GABRA2, GABRB1, GABRB2, GABRB3, GABRG2, GALC, GALE, GALK1, GALNS, GALNT2, GALNT3, GALT, GAMT, GAN, GANAB, GARS1, GATA1, GATA2, GATA3, GATA4, GATA5, GATA6, GATAD2B, GATM, GBA1, GBA2, GBE1, GCDH, GCH1, GCK, GDAP1, GDF2, GDF5, GEMIN5, GFAP, GFI1B, GFM1, GFPT1, GGCX, GGPS1, GH1, GHR, GHRHR, GIMAP5, GIPC3, GJA1, GJA3, GJA5, GJA8, GJB2, GJB3, GJB4, GJB6, GK, GLA, GLB1, GLDC, GLDN, GLE1, GLI3, GLRA1, GLRA2, GLRX5, GLUD1, GM2A, GMPPA, GMPPB, GNA11, GNAI1, GNAI3, GNAO1, GNAS, GNB1, GNB2, GNB4, GNB5, GNE, GNPTAB, GNRHR, GOT2, GP1BA, GP1BB, GP9, GPAA1, GPD1, GPHN, GPI, GPIHBP1, GPR143, GPT2, GREB1L, GRHPR, GRIA1, GRIA2, GRIA3, GRIA4, GRID2, GRIN1, GRIN2A, GRIN2B, GRIN2D, GRM7, GRXCR1, GSS, GTPBP3, GUCA1A, GUCY2C, GUCY2D, GUSB, GYS2, H3-3B, HAAO, HADH, HADHA, HADHB, HARS1, HARS2, HBA2, HBB, HBG2, HCFC1, HCN1, HCN4, HEATR3, HECW2, HES7, HESX1, HEXA, HEXB, HFM1, HGD, HIBCH, HINT1, HJV, HK1, HKDC1, HLCS, HMBS, HMGCL, HMGCR, HMGCS2, HNF1A, HNF1B, HNF4A, HNRNPK, HNRNPU, HOGA1, HPDL, HPGD, HPRT1, HPS5, HRAS, HS2ST1, HSD11B2, HSD17B3, HSD17B4, HSD3B2, HSF4, HSPB1, HSPD1, HTRA1, HUWE1, IARS1, IARS2, IBA57, IDH3A, IDS, IDUA, IFIH1, IFT122, IFT140, IFT172, IFT52, IFT80, IGF1R, IGHMBP2, IKBKG, IKZF1, IKZF5, IL10RA, IL11RA, IL12RB1, IL2RG, IL7R, IMPG2, INF2, INPP5E, INPP5K, INPPL1, INSR, INTS11, IPO8, IRF2BPL, IRF6, IRX5, ITGA3, ITGB2, ITGB3, ITGB4, ITGB6, ITPR1, IVD, IYD, JAG1, JAK1, JAK3, JAM3, JUP, KANSL1, KARS1, KAT5, KAT6A, KAT8, KATNB1, KCNA1, KCNA2, KCNB1, KCNC1, KCNC2, KCNC3, KCND3, KCNH1, KCNH2, KCNH5, KCNJ1, KCNJ10, KCNJ11, KCNJ16, KCNJ2, KCNJ5, KCNK3, KCNK9, KCNMA1, KCNN3, KCNQ1, KCNQ2, KCNQ3, KCNQ4, KCNQ5, KCNT1, KCNT2, KCNV2, KCTD1, KCTD7, KDELR2, KDM1A, KDM3B, KDM5C, KDM6B, KERA, KIF11, KIF1A, KIF1C, KIF21A, KIF22, KIF2A, KIF4A, KIF5A, KIT, KLF1, KLHL3, KLHL40, KLHL7, KMT2A, KMT2B, KMT2D, KMT5B, KPNA3, KRAS, KRIT1, KRT1, KRT10, KRT12, KRT14, KRT16, KRT17, KRT2, KRT5, KRT6A, KRT86, KYNU, L1CAM, L2HGDH, LAMA2, LAMB2, LARS1, LARS2, LAS1L, LCA5, LCAT, LCK, LCT, LDHD, LDLR, LEP, LFNG, LGI1, LGI4, LHFPL5, LHX3, LIAS, LIG3, LIG4, LIPA, LIPH, LIPT1, LITAF, LMBRD2, LMNA, LMNB1, LMOD3, LMX1A, LMX1B, LONP1, LOX, LOXHD1, LPAR6, LPL, LRAT, LRP4, LRP5, LRP6, LRPPRC, LRRK2, LRSAM1, LSS, LYST, LZTR1, MAB21L2, MAF, MAK, MAN1B1, MAN2B1, MANBA, MAOA, MAP2K1, MAP2K2, MAP3K1, MAP3K7, MAPK1, MAPK8IP3, MAPRE2, MAPT, MAT1A, MATN3, MBTPS1, MBTPS2, MC2R, MC4R, MCCC1, MCCC2, MCM3AP, MCPH1, MDH2, MECOM, MECP2, MECR, MED12, MED13L, MED23, MED25, MED27, MEF2C, MEGF10, MEIS2, MEN1, MERTK, MET, MFN2, MFRP, MFSD2A, MFSD8, MGAT2, MID1, MIP, MIPEP, MITF, MKKS, MKS1, MLC1, MLH1, MLYCD, MMAA, MMAB, MMACHC, MME, MMP13, MMP20, MMP21, MMUT, MNX1, MOCS1, MOGS, MORC2, MOS, MPC1, MPDU1, MPI, MPV17, MPZ, MRAS, MRE11, MSH2, MSH6, MSMO1, MSTO1, MTFMT, MTHFD1, MTHFR, MTM1, MTO1, MTOR, MTR, MTRR, MUSK, MUTYH, MVK, MYBPC1, MYBPC3, MYCN, MYH11, MYH14, MYH2, MYH3, MYH7, MYH9, MYL11, MYL2, MYL3, MYMK, MYO15A, MYO5B, MYO6, MYO7A, MYOC, MYRF, MYT1L, NAA10, NAA15, NADSYN1, NAE1, NAGLU, NAGS, NALCN, NANS, NARS2, NAXE, NBAS, NBEAL2, NBN, NCDN, NCF2, NCKAP1L, NDP, NDST1, NDUFAF3, NDUFAF5, NDUFAF6, NDUFB8, NDUFS1, NDUFS3, NDUFS7, NDUFS8, NDUFV1, NECTIN4, NEDD4L, NEFL, NEK10, NEU1, NEUROG3, NF1, NF2, NFE2L2, NFIB, NFIX, NFKB1, NFU1, NGLY1, NHLRC1, NHLRC2, NIPA1, NIPAL4, NIPBL, NKAP, NKX2-1, NKX2-5, NKX6-2, NLRC4, NLRP1, NLRP5, NLRP7, NMNAT1, NNT, NOD2, NOG, NOTCH1, NOTCH2, NOTCH3, NPC1, NPC2, NPHP3, NPHP4, NPHS1, NPHS2, NPR2, NPTX1, NR0B1, NR2E3, NR2F1, NR3C1, NR3C2, NR4A2, NRAS, NRCAM, NSD1, NSD2, NSDHL, NSUN2, NTNG2, NTRK1, NTRK2, NUBPL, NUP107, NUP93, NYX, OAT, OCA2, OCRL, OFD1, OGDH, OGDHL, OGT, OPA1, OPA3, OPHN1, OPLAH, OPN1MW, OPTN, ORAI1, ORC1, ORC6, OSGEP, OSMR, OTC, OTOA, OTOF, OTUD5, OTUD6B, OTX2, OXCT1, P2RY12, PADI6, PAFAH1B1, PAH, PAK1, PAK3, PANK2, PARK7, PARN, PAX2, PAX3, PAX6, PAX8, PAX9, PBX1, PC, PCCA, PCCB, PCDH15, PCDH19, PCSK1, PCSK9, PCYT1A, PCYT2, PDE4D, PDE6A, PDE6B, PDE6C, PDGFRB, PDHB, PDSS1, PDX1, PDXK, PDZD7, PEPD, PEX1, PEX10, PEX16, PEX26, PEX5, PEX6, PEX7, PFKM, PGAP2, PGAP3, PGK1, PGM1, PGM3, PHACTR1, PHF6, PHGDH, PHIP, PHKA2, PHKG2, PHYH, PI4KA, PIBF1, PIEZO1, PIEZO2, PIGA, PIGB, PIGC, PIGK, PIGN, PIGO, PIGS, PIGV, PIGW, PIK3CD, PIK3R1, PIK3R2, PINK1, PITX2, PKD1, PKD2, PKHD1, PKP2, PLA2G4A, PLA2G6, PLAA, PLCB4, PLCE1, PLCG2, PLCZ1, PLD1, PLOD1, PLP1, PLPBP, PLS1, PLXNA1, PMM2, PMP2, PMP22, PMPCA, PMPCB, PMS2, PNKP, PNLDC1, PNP, PNPLA1, PNPLA2, PNPLA6, PNPO, PNPT1, POC1A, POGZ, POLD1, POLG, POLR1C, POLR1D, POLR3A, POLR3B, POLRMT, POMGNT1, POMGNT2, POMT1, POMT2, POP1, POPDC3, POR, POT1, POU1F1, POU3F3, POU4F3, PPA2, PPARG, PPIL1, PPOX, PPP1CB, PPP2CA, PPP2R1A, PPP2R5D, PPP3CA, PPT1, PQBP1, PRDM12, PRF1, PRKACB, PRKAG2, PRKAR1A, PRKCG, PRKDC, PRKN, PRMT7, PRNP, PROC, PROKR2, PROM1, PROP1, PRORP, PROS1, PRPF3, PRPF31, PRPF8, PRPH2, PRPS1, PRRT2, PRRX1, PRSS1, PRSS56, PRUNE1, PSAP, PSAT1, PSEN1, PSEN2, PSMB8, PTCH1, PTDSS1, PTEN, PTH1R, PTHLH, PTPN11, PTPN23, PTRHD1, PTS, PUF60, PURA, PYCR1, PYCR2, PYGL, PYGM, PYROXD1, QARS1, QDPR, QRICH1, RAB11B, RAB27A, RAB34, RAB7A, RAC1, RAC2, RAC3, RACGAP1, RAD21, RAD51, RAD51C, RAF1, RAG1, RAG2, RALA, RAP1B, RAPSN, RARB, RARS1, RARS2, RASGRP2, RB1, RBM10, RBPJ, RCBTB1, RDH12, RDH5, RECQL4, REEP1, RET, RFT1, RFX6, RHAG, RHO, RHOBTB2, RIGI, RIPK4, RIT1, RLBP1, RLIM, RMND1, RNASEH2A, RNASEH2B, RNASEH2C, RNF216, RNPC3, ROBO3, RORA, RORB, RP2, RPE65, RPGR, RPGRIP1, RPGRIP1L, RPIA, RPL10, RPL13, RPL15, RPL3L, RPS19, RPSA, RRAGD, RS1, RSPO4, RTEL1, RTN4IP1, RTTN, RUNX1, RUNX2, RYR1, RYR2, SACS, SAMD9, SAMD9L, SAR1B, SATB1, SATB2, SBDS, SBF1, SBF2, SC5D, SCARF2, SCN1A, SCN1B, SCN2A, SCN3A, SCN4A, SCN4B, SCN5A, SCN8A, SCN9A, SCNN1B, SCUBE3, SCYL1, SDHA, SDHAF1, SDHB, SDHC, SDHD, SDR9C7, SEC23B, SEC24D, SEPSECS, SERAC1, SERPINA1, SERPINC1, SERPING1, SERPINI1, SETD1B, SETD5, SETX, SFTPA1, SFTPA2, SFTPC, SGCA, SGCB, SGCE, SGCG, SGPL1, SGSH, SH2D1A, SH3TC2, SHH, SHMT2, SHOX, SI, SIAH1, SIGMAR1, SIX1, SIX3, SKI, SKIC2, SLC10A7, SLC11A2, SLC12A1, SLC12A3, SLC12A6, SLC13A3, SLC13A5, SLC16A2, SLC17A5, SLC18A2, SLC19A2, SLC19A3, SLC1A2, SLC1A4, SLC20A2, SLC22A12, SLC22A5, SLC25A1, SLC25A11, SLC25A12, SLC25A13, SLC25A15, SLC25A19, SLC25A20, SLC25A22, SLC25A26, SLC25A38, SLC25A4, SLC25A46, SLC26A2, SLC26A3, SLC26A4, SLC26A8, SLC27A4, SLC29A3, SLC2A1, SLC2A10, SLC2A9, SLC32A1, SLC34A3, SLC35A1, SLC35C1, SLC38A8, SLC39A4, SLC39A7, SLC39A8, SLC3A1, SLC40A1, SLC45A2, SLC46A1, SLC4A1, SLC4A11, SLC4A4, SLC52A2, SLC52A3, SLC5A1, SLC5A2, SLC5A5, SLC6A1, SLC6A3, SLC6A5, SLC6A8, SLC7A7, SLC7A9, SLC9A3, SLC9A6, SLCO2A1, SLFN14, SLURP1, SMAD2, SMAD3, SMAD4, SMARCA2, SMARCA4, SMARCAL1, SMARCB1, SMARCC2, SMARCD1, SMARCE1, SMC3, SMCHD1, SMN2, SMO, SMOC1, SMPD1, SMPX, SMS, SNAP25, SNAPC4, SNCA, SNRNP200, SOD1, SORD, SOS1, SOS2, SOX10, SOX11, SOX2, SOX4, SOX5, SOX9, SPAST, SPECC1L, SPG11, SPG7, SPI1, SPINT2, SPOP, SPR, SPTAN1, SPTB, SPTBN1, SPTBN2, SPTLC1, SPTLC2, SRD5A2, SRP54, SSBP1, ST3GAL3, ST3GAL5, STAG1, STAG2, STAMBP, STAR, STAT1, STAT3, STAT5B, STAT6, STIM1, STING1, STK11, STRA6, STRC, STT3A, STUB1, STX1B, STXBP1, STXBP2, SUCLA2, SUCLG1, SULT2B1, SUMF1, SUN5, SUOX, SUPT16H, SURF1, SUZ12, SYK, SYN1, SYNGAP1, SYNJ1, SYT1, SYT2, TACR3, TACSTD2, TAF2, TAFAZZIN, TALDO1, TAMM41, TAOK1, TARS2, TAT, TBC1D24, TBC1D8B, TBCD, TBCK, TBK1, TBL1XR1, TBR1, TBX1, TBX19, TBX22, TBX4, TBX5, TBXAS1, TCF12, TCF4, TCIRG1, TCOF1, TECTA, TEK, TERT, TET3, TF, TFAP2B, TFE3, TFR2, TG, TGDS, TGFB1, TGFB2, TGFB3, TGFBI, TGFBR1, TGFBR2, TGM1, TGM5, TH, THAP1, THOC2, THOC6, THRA, THRB, TIMM50, TIMP3, TJP2, TK2, TLK2, TMC1, TMEM138, TMEM151A, TMEM216, TMEM218, TMEM231, TMEM63A, TMEM67, TMPRSS3, TMX2, TNFRSF13B, TNFRSF1A, TNNC1, TNNI3, TNNT2, TNPO2, TNR, TOE1, TOP3A, TP53, TP53RK, TP63, TPI1, TPK1, TPM1, TPM2, TPM3, TPO, TPP1, TRAF7, TRAPPC11, TREX1, TRIM32, TRIM37, TRIO, TRIP12, TRIP13, TRIT1, TRMU, TRNT1, TRPC6, TRPM1, TRPM6, TRPS1, TRPV3, TRPV4, TRPV6, TRRAP, TSC1, TSC2, TSEN2, TSFM, TSPAN12, TSPEAR, TTC21B, TTI1, TTI2, TTN, TTR, TUBA1A, TUBA4A, TUBB, TUBB1, TUBB2A, TUBB2B, TUBB3, TUBB4A, TUBB8, TUBG1, TULP1, TWIST1, TWNK, TYK2, TYMP, TYR, TYRP1, UBA2, UBA5, UBE3A, UBIAD1, UBR1, UFSP2, UGDH, UMOD, UNC13D, UNC45A, UNC45B, UQCC2, UQCRC1, UQCRC2, UROD, UROS, USB1, USH1C, USH2A, USP53, USP9X, VAC14, VAMP2, VARS1, VARS2, VCP, VDR, VHL, VKORC1, VLDLR, VMA12, VPS41, VPS4A, VRK1, VWF, WARS1, WARS2, WAS, WASHC4, WASHC5, WDR1, WDR19, WDR26, WDR35, WDR62, WDR73, WDR81, WFS1, WNT10A, WNT5A, WNT7A, WRN, WWOX, XIAP, XPA, XPR1, XRCC4, YARS1, YARS2, YWHAG, YY1, ZBTB11, ZBTB18, ZBTB20, ZBTB7A, ZC4H2, ZDHHC9, ZEB2, ZIC2, ZIC3, ZMPSTE24, ZMYND10, ZMYND11, ZNF335
Column: 41467_2025_63234_MOESM6_ESM.xlsx-Fig2ab-gene

Paper: PMC12462468 (part 1 of 3)
